Paper: PMC7851090
Source: Rummagene, which extracts columns of genes from supplementary tables. Genes are given as human symbols even where the study used another organism, and not in the table's order.

Column: fcimb-10-620681.nxml--GPCR
Caption: Before analysis, cells were incubated for 5 min at 37°C (with/without GPCR receptor antagonist (**Table 1**)  Agonists and antagonists, directed towards G-protein coupled receptors (GPCRs), used to stimulate and inhibit neutrophil intracellular Ca2+ signalsFPR1FPR2CXCR2PAFRGPR43P2Y2RC5aRGPR84
Genes (7): CXCR2, FFAR2, FPR1, FPR2, GPR84, P2RY2, PTAFR
